Paper: PMC12637260
Gene lists read by software from the paper's tables and supplementary files (Rummagene). Names were converted to human gene symbols, whatever the organism studied; row order is not kept.

Column: mmc11.xlsx-Sheet1-Unnamed_2
Genes (11): LRP6 SACS KRAS ACAN FBN1 SLC4A1 KMT2C AMER1 APC TP53 HPS6

Column: mmc15.xlsx-Sheet1-Unnamed_2
Genes (625): CHFR FAM222A PLA2G2E ADGRG5 GZMB BMF FCGRT NFATC4 TRIM16 ABCA5 CAPN9 SDCBP2 HOXB4 TULP4 ZNF331 CYP3A5 PLA2G4F HES7 AQP1 PCDHGB6 DAZ3 SCML4 IGF1R EFNB2 PLAU RUNX1 CDKN1A CADPS2 ATF5 RNF130 RCN3 IFI27 CDHR1 ACSL1 RNASE1 SLC37A1 ACKR3 ARHGEF28 ANKRD9 MALL ANKRD22 KHK NETO2 FNDC10 LCN15 GALNT5 DAB1 PLB1 FMNL3 GDF11 CDA GPX3 GRAP SLC5A1 KANK1 CHAD TMC5 RGS16 CDYL2 HRCT1 TMEM231 FXYD3 WFDC2 RDH11 PRLR BCAS1 CCDC146 MGAT5 SMAGP LIF MGST1 RASGEF1B ATP6V1C2 ITGB8 ADA2 KLHDC8B FUOM LOC112694756 ZNF385A NINJ2 DLG4 SLC28A3 INPP5J FUT6 KCTD15 KCNN4 PLXNA2 F7 FDFT1 CPT1A ARRDC4 APLN PROM1 KRT40 LYZ UNC93A PGF OTUB2 FRMD3 TMEM154 CRACD SELENOM VENTX ALDH4A1 RUNX2 SPN SLC4A7 B3GALT2 B3GNT8 CCNI2 P2RY6 CYP2C9 ECH1 FOXA3 EPB41L3 GAB2 TMT1A TSPAN7 KYAT1 RAB3B REEP6 C3orf85 L1TD1 ASIC2 BACE2 ACP3 SLC25A20 TGM3 CSRNP2 TSPAN5 CCDC9B FILIP1L BTNL8 SLC22A3 LMLN CDC42EP1 SLC6A8 SLC5A9 ADGRE5 LRP1 MEX3A HOXA7 MUC17 OLFML3 TMEM176B BTG2 MSI1 PKLR CYP3A4 TMEM150C LCK WNT11 MAB21L4 DRD2 PHYHIPL GALC TP53INP2 MLXIPL TMEM42 DUSP4 CES1 PALM3 SPRED1 STRIT1 IDNK SPINK4 RHOB FYN KCTD14 NNT TCIM COL27A1 CTNNB1 PPP1R14A SLC6A20 INHBE FOSB MACC1 F13A1 SCD BBS5 RHOV GPR155 CLDN2 DPEP1 TST CRIPTO ANGEL1 AK4 ALDH3A1 EGR3 NPC1L1 IL23R EIF6 HOXA9 PDLIM4 STUM RFX7 CHP2 HTR1D ARL4C MAP1LC3A UQCRFS1 AGAP9 KRT80 CEACAM6 CYP4F2 SH3PXD2A HIF3A SDC1 HBEGF SIDT1 CACNA2D4 PDCD5 VAMP1 ATP2A3 ZNF83 GRIK2 RHOBTB2 SMOC1 ANPEP CEACAM5 FUT8 MMEL1 APCDD1 NRCAM PRTFDC1 TPPP3 ZNF600 CAPNS1 ATP2C2 WNT5B HOXA13 TMEM63C MFAP2 GASK1B MICOS10-NBL1 MYCN PBDC1 BCL2L15 LFNG RSPH1 PKIB TMEM238L FUT3 REG4 HOXB8 TECPR2 IFI6 SREBF1 ICA1 LIPG TBC1D4 AMACR COL9A3 SERPINE1 SORBS2 C15orf62 ISM2 LPAR6 ADH6 AZGP1 SELENBP1 SERPINA1 SLC28A2 CCDC91 QSOX1 TOMM40L TLE2 KRT17 BHLHE41 IL23A PLIN2 DIPK1A SULT1A3 FAM3B TRNP1 UTP14A AKAP4 ATP5MF-PTCD1 ABCC2 ASRGL1 CEMIP HIVEP3 ZFPM1 REN CDKN2A SLC14A2 ETV5 TBC1D30 DLX3 BNIP5 GRAMD2A COL2A1 CPNE7 NHLRC1 MTTP CTSE SULT1E1 PLA2G2F NPY4R GRK5 RAB15 RNASE4 KLF7 CRYBG1 MORN3 PCK1 SLC7A4 CAPN13 PCSK5 PHETA2 ITPR2 MT1G GBGT1 HUNK RAMP1 SLC17A4 GRK1 FADS2 ADGRG7 PLLP B3GNT5 MTCL1 SPNS2 KCNH6 CREB3L3 RNF39 NPW SULT1A4 CERKL PLTP FKBP5 PMFBP1 PCSK9 TIMP4 HAAO DGKA TMC4 ATF3 DAZ2 PREX1 SORD KCNMB4 CPA6 PDZK1 TMPRSS11E DAZ4 PRAP1 CABLES1 ELN SMIM24 ADIRF ZNF488 LRRC2 SMTNL2 CCL24 MPP1 NRXN3 IRF8 DEGS2 CA4 TTC39A GSTA4 MBLAC1 IL32 MYOM3 RNLS PTCH1 TUBAL3 PRODH FRY RAB3D PNP CERS4 RSPO4 MYH7B CEACAM1 PLXDC2 FGFBP1 RNF182 APOC2 KIF12 KSR1 PFKFB4 XKRX TFF1 SIM2 CABP1 ARHGAP4 FAIM2 EPHB3 NES ANGPTL4 SLC38A3 GGACT INHBB HOMEZ BARX2 UCP2 TACSTD2 ZDHHC11B ESPN EDNRA LDLR CYP4F3 NOD2 WNT2B SLC13A3 MEP1A MEP1B ZNF518B ADGRF4 CDKAL1 AGR2 ALDH1B1 S100A1 SMAD6 BHLHE40 SPHK2 TNS4 GPX2 LRP4 TESC ACSS2 SEMA3F CEACAM19 MYO7A SQLE DENND2D GPRIN2 XPNPEP2 CD74 TNFRSF10C SALL4 EFNA4 TM4SF4 RAB27B GPD1 MYCL ZBTB18 IDH2 MTMR11 C6orf15 CEMIP2 ACY3 KCNH2 OAS1 VSNL1 ERRFI1 AKIRIN2 UGT2B7 TM4SF20 RPS6KL1 NOTUM AGMAT S100A11 TMEM158 IL1B IGFL4 MGLL HEXIM1 CA12 PCED1B AP5M1 RBP2 SIK1 FAM13A ATOH1 HMGCS2 LIMA1 IFITM2 EDA PDE3B C17orf78 EIF4EBP3 GUCA2A CYP39A1 STRAP TMEM255B DLL4 INSIG1 ADGRL1 PRR9 PROX1 TSPAN18 RORC NBPF6 UBXN10 C2 C1orf115 ERN2 ECM1 FGF19 RANBP17 GALNT6 DTX3 DNM1 NAALADL1 S100A3 CAPN8 GPC2 CNTD1 ALDOB DAPK2 PVR CST3 DAZ1 KCNJ2 TSPAN1 TMC8 EVA1A CYP4F11 SLC25A10 HILPDA ZC3HAV1L TSC22D3 SHF FAXDC2 ZNF784 ADM RIMBP2 FUT5 RUNX3 IGFBP4 SOX4 RAP1GAP KCNJ3 CIDEC MNMIP1 ELAVL2 ANKRD37 PLEKHA2 LTF UBE2L6 HEXA HOXA10 EME2 KRT39 DNM3 HEATR5A SLC6A4 TP53INP1 ACAA1 ONECUT2 PIK3IP1 CNDP1 NBPF4 SNTB1 BIN1 NID1 GSTA2 LEF1 FUT1 MTSS1 GSTM2 LGALS1 PTPRN2 CCRL2 SESN1 SLC43A2 PTPRO TLX1 PHLDB2 IL27RA ZNF737 PCLO ABCG2 PLEKHS1 SLC30A2 FUT2 PLEKHB1 SACK1E IP6K2 CIB2 ITGA1 IL22RA1 NOX1 TBC1D16 TP53I11 EMP3 PHACTR1 SEC16B MYT1 MISP3 ID3 ALDH3A2 PCP4 APOA2 CCND2 CD68 DGAT2 CACNA1D SHC2 DYRK1B FMOD NR4A1 ZFP36L1 SSTR1 EGLN3 SUSD3 TCN2 RASSF4 ZNF816-ZNF321P TRIB1 SCNN1A STXBP1 IER5L CA9 AQP3 DAPL1 NKD1 SNX32 SP5 CTTNBP2 ABCG1 SOX14 FBP1 PAH SLC6A9 SULT1B1 ARHGEF37 S100A4 STARD5 DNAJC6

Column: mmc15.xlsx-Sheet1-Unnamed_3
Genes (446): MINDY2 GPRC5B RTEL1 GPAT3 PRRG4 C4orf33 FBLN1 FSTL1 CECR2 PROS1 NUDT21 PMF1-BGLAP HPGD CRIM1 FADS3 CITED4 NRBP2 AP1S2 GMPS EHF MBOAT2 MCFD2 RNF135 ATP6AP2 HMCES ARMCX3 MAPRE3 FEZ2 EIF2AK2 NT5E MID1 FRMD1 SETD9 PACS1 WDR72 TMED7 ISY1-RAB43 IGSF11 FAM228B ZNF664-RFLNA KCNIP2 FSTL5 SOCS3 ACVRL1 PDIA6 C5orf63 SCML2 RGL3 SCRN1 IQSEC2 PLA2R1 CYBRD1 CFTR SLC38A4 PDE4A CLU DBN1 FNIP1 NCOA1 RHOQ NKX6-3 ARSD CHST4 TMEM98 SYN3 SUV39H1 PADI2 ACCS DMXL2 AMOTL1 NAB1 EEF1AKMT2 LRRC58 TFAP2C CLIC5 LIMCH1 SCARB2 REPS2 PRKCH POGLUT3 KLK7 GTSF1 SLC46A3 MAML2 SEMA4D TPTEP2-CSNK1E RNF13 WIPF3 ARHGDIB HFE FOXO1 GAMT ELK3 UGDH ERLEC1 FBXL2 WTIP PAIP2B FAM156B GLIS2 ARL17A NSMF BBX COPRS GSDME CREBRF MBTPS2 CBL URAD DOC2A PRNP HK2 SLC37A4 FLCN SKA2 PRICKLE1 PPP1R14C FBXO41 CTSV MORN4 COLQ WASF3 PDLIM1 HERC3 SLITRK1 REEP1 L3MBTL1 GABBR1 CYB5R2 PIAS2 UGT2A3 SATB2 RIMS4 TRIM44 PRRT1 MIA CCDC170 ITPR3 SQSTM1 NFATC2 OSBPL1A LRRC27 SFT2D3 ANXA11 MFAP3L MAGEA10 IGDCC4 CD47 GYG2 NXN ARHGAP23 LIPA SLC25A12 ZNF716 SNRNP27 STEAP2 MFGE8 QTGAL PDZK1IP1 PELI2 SLC35F2 SSR3 DCP2 MOB3B PHLDA3 THRB UBE2E2 SWAP70 PPIL3 CNNM2 GNPDA1 CETN3 ALX1 ZNF90 DDO PDE5A IAH1 DRAM1 ZDHHC23 PLSCR4 GRAMD1C ALDH7A1 GPR137 PRRG1 MEF2C SLC41A3 PLCE1 PLIN5 HLA-F RDX CACNB1 SUMF1 MXI1 ELK1 CTBS PHC1 PTPN7 CRACR2B TXNRD3 VCF2 AGBL5 TLR2 TRAPPC2L VPS11 HDAC6 GPC1 C11orf71 UTS2 ETV7 RCAN1 RBMS1 NFKB2 GULP1 ALPP KIRREL1 SORBS3 POTEI NR3C1 OTUD1 EREG PRKAA2 NHERF4 VAMP2 DYNC1I1 SPCS2 ACE2 DZIP3 PROM2 RAB39A SCARA3 HACD1 SLC19A3 CTSA SLC23A2 LMTK1 PTK7 SLC1A7 FCGR2A TK1 ZC3H12C PCDHA13 PRKX THBS1 HTRA1 MAOA ALPG PRPS2 BEX3 EDAR MYRIP GALM MXD3 WWC2 DNAJA4 PCYOX1 BEX4 NRN1L FAM131B IKBIP TIMP2 OSBPL5 AZIN2 CTSL EIF1AX PTPRU SAP30L LCP1 NME1-NME2 REEP5 AASS DENND5A PI3 ATP2A1 TBL1X PPP1CB ITM2C CASK XDH MS4A15 BAIAP2 CD81 GRIPAP1 REEP3 WNT16 ZC2HC1A CDS2 OR4C11 MYH10 ZNF512 LTBP1 UVSSA USP12 PARVB RALB PHLDB1 MLF1 GM2A MYO5A NPSR1 EPOR PPL TREH ENDOD1 FKBP10 CHKA DNAJB2 STX3 ITGA5 RBM4B FBXO48 PUDP DMD FBXO11 CRYBG3 NXPE4 HHLA2 PCLAF RAB3IL1 TPD52L1 ST3GAL4 PNPLA4 EPB41L1 MVB12B RCN1 ZBTB10 ADCY5 TPM2 CEBPZOS AKR1B1 AIF1L SRXN1 ARMCX6 PTPRC PAG1 IRF7 SLC1A3 SYT13 HYOU1 SCHIP1 PIGA PARM1 ADTRP MICAL2 RNF214 STMN3 DLX4 OR5T2 PGCKA1 CSF2RA MSH2 PPARGC1A TMEM163 MRPL41 PKHD1 SEPTIN6 BCAS3 ANO5 DDX53 MTA3 SLC26A2 SERINC5 UAP1L1 PODXL CHRM3 SGMS2 TNFRSF11A CACNG4 RHOD RP2 RAB11FIP5 RNF26 ZNF185 TAB3 ARL17B ACOT9 TIFA CBX7 RRAS2 CASP5 CTPS2 RTN3 HTR2C A4GALT QSER1 MAP2 NEMP2 TRHDE MCM2 EIF2S3 RNF212 PARVA CX3CL1 CCL28 NIPAL4 GK TMEM8B SPATC1L ST6GALNAC6 PLCXD1 TNNC1 NDUFB11 CFAP68 MMP28 RTN4 LEKR1 WWTR1 PALM2AKAP2 CAP2 KLF12 P3H2 LPP ATP8A1 TMEM200A KCNC2 AHNAK HMBS AQP8 SLC35A5 SMC1A SLC27A1 ZNF385C STEAP3 LITAF IL17RA STK32C SATB1 CEP70 CACNB2 CEP15 RBBP7 B3GAT3 RAC3 NRN1 FBLL1 VCY1B ASPH ATRN DCBLD2 LRG1 KCND1 NDFIP1 CAPN2 BEX2 PKIG SLC66A3 SNX24

Column: mmc15.xlsx-Sheet1-Unnamed_4
Genes (343): CDRT4 SLC38A3 H2BC21 BHLHE41 LAMB3 GRAMD1C TENT5C ATP9A TMEM176B RNF125 IDS PLAU TGM2 SRPX2 TMEM265 ADAM8 SLC5A9 ZC3HAV1L UCP2 TNF RAP1GAP2 PLPPR2 GRB10 YPEL1 CCR9 LYSMD2 TCIM TPM2 DZIP3 DMKN FIBCD1 WT1 WASF3 CDKN2B C6orf141 EPSTI1 ARHGEF10 PER1 COMMD3-BMI1 MTURN BMF KLK10 P2RX5 INF2 RASSF6 TMSB4Y KAZALD1 PGCKA1 POLR2J2 AKAP19 CPED1 PPP1R3B MAPK15 PPL PLXNA3 LIPH PCSK5 RPS6KA6 ACAD11 TRPC1 KRABD4 FOXP1 ACER2 TSPAN7 NDUFC2-KCTD14 SLC2A1 RPL22L1 PKDCC SPRY1 DTX3 TIMP2 LYPD3 IKZF4 COX6B2 RNASE4 RDH5 GREM1 SLC6A9 ACHE AJUBA IFITM10 DGAT2 TACC1 TGM3 UTY CABLES1 SUN2 CCL24 SRC NFATC4 ZRANB1 AP1AR LTB JDP2 ARRDC4 SMIM38 CDX2 NDRG4 AHNAK MINDY2 RIMKLB ELFN2 DNASE1L1 PLCD3 PROM2 DEGS2 CLIP2 CUX1 LRRC61 LYPD5 PCK1 DNM3 ALDH5A1 SYTL5 TNFRSF10C RETREG1 FSTL3 RASAL1 PDE4C PRXL2A EMP1 GASK1B FMO5 ADCY1 ACE SGCB CTSE LYPD8 UBE2E2 NBL1 ST6GALNAC6 ARSA RUNX3 ZFY NEIL1 MEIS3 GRB7 DYRK2 KRT80 VSIR GABARAPL1 TCN2 ZNF251 BAIAP3 CBX7 PGAP4 PTPRR PLAC8 SHOX2 CYP4F3 PTK6 GAL3ST4 OLFM2 SDCBP2 SLC30A4 CAPG MGLL RAB6B MBOAT2 DBNDD1 CHRNB1 SYT7 FBXO6 NAGK CGAS GCNT3 SIDT1 ID1 MCUB ATP6V1C2 GSTM3 TMEM37 IL32 TRIM31 ING2 DNAJA4 BMP1 IL2RG MAFF CXCL3 KLF10 TGIF2 FABP2 C4orf46 CEACAM7 ATP2B4 ENPP1 MARVELD1 CTSB HSD11B2 SNCG TNFRSF10B PLA2G4C LY6E GGACT IGFBP3 IGF1R ACE2 RNF39 IRF8 PIGL CCNG2 FSD1L IRF9 BCAS1 MEIS2 PNCK CRIP1 ZNF655 PTPRO PBX3 SH3RF1 PRAG1 MYEF2 MYORG CXCL10 PDE5A TM4SF20 PRTFDC1 SLC15A1 UBXN10 AS3MT H1-10 FMC1-LUC7L2 UBA5 CNKSR3 PGF GBP2 SLC16A9 ABCG1 TNFRSF10D LMTK1 CREB3L1 C1orf115 BEND7 MXD1 MMP14 CBX6 KDM5D FAT1 DAPK2 STOM AQP7 DDX3Y GLYCTK FOXP2 REN CSTA HEXA SDC4 PI3 HPGD SLC6A20 FAM114A1 ISM2 PAQR7 AK4 ZNF22 BDKRB2 RELL1 DUOX2 ANO1 AQP1 PROM1 RTN2 SLC16A4 FRMD1 TCEA2 CHMP7 MXRA7 CIT EIF1AY RAB11FIP1 QSOX1 ZNF665 CDKN1C AGPAT2 FGFR3 NECTIN1 SERPINE2 ANKRD9 ATP5MF-PTCD1 OLFM1 CLIC5 CECR2 FGD1 PID1 TMEM54 CACNG4 CDKN2A FBXO32 SCRN1 FOSB MXI1 CD302 RDM1 ZNF185 APH1B FNBP1 NAAA TMLHE GDA FAM131B CGN TMEM176A IFI6 GNG4 NSD3 SAPCD2 DUSP4 SYBU TMEM229B SIX4 A1CF GNA15 TP53INP1 MGAT3 ASAP3 ENTPD2 PLEKHG2 COBL PDK4 THEMIS2 ZNF331 BAIAP2L2 GBGT1 TTC22 MINDY4 OTUD1 CGREF1 GAB1 TM4SF1 SLAIN1 CDC42EP1 EGR3 CEP70 ECM1 NEK9 KCTD15 AHCYL2 DMTN ALPG RNF207

Column: mmc15.xlsx-Sheet1-Unnamed_5
Genes (196): PGM1 GUCY1A1 FHL3 PRSS33 PLCB4 CST7 DENND2B RGL1 KRT40 C2 RNF130 REEP1 PGD HSD3B2 SP140L KIT PTK7 HMMR CAPN13 LBHD1 BACE1 PRR9 SLC9A3 NCR3LG1 IL17RD HMGCS2 EGFL8 RHOBTB1 TERT STS GPSM3 UBLCP1 TMC6 KLK15 SHF TMEM63C VSNL1 TBXAS1 MCOLN2 SLC7A9 FCGR2A MT1F AMACR GLRX PROS1 PIGR EPHB1 EPB41L4A TRIM52 CYP1B1 PRKCA NDRG2 TVP23C-CDRT4 FAM171B VAV3 RELL2 RNASE7 FADS2 FGFR4 DRD2 CYP2B6 CBX2 MLKL PFKFB2 TNFRSF19 RMDN2 TGFBR3 SPARC HDAC9 CES3 TRIM41 SOX14 WNK2 LGALS9B NRP2 SULT1C2 CST5 LIPG OLFML3 RPS14 GALNT10 GRM8 ATP6V0A1 SLC7A8 POC1B-GALNT4 HIVEP3 PPP1R14C GATM PRUNE2 NPL TNS4 VWA5A TRIM29 LMF1 ROBO1 RPL26L1 RORA EVA1A SYT1 CYB5B PAH MYCN TIGD6 LRP8 GGT1 KCNJ2 SS18L2 PNPLA3 CLDN2 LYZ REG3A RGS16 DCDC2 SLC6A7 ERN2 TWIST1 PLIN4 NEU4 ERGIC1 CTSL STING1 SIGLEC15 GPX3 SLC22A15 FOXD1 COMMD10 TLR4 SPTLC3 FAM169A SPEF2 ZNF704 HTRA1 TACSTD2 ST3GAL1 FGF20 DGLUCY LEFTY1 CHRM3 CDX1 MEGF6 TRPV4 VASH2 ACADM SLC45A3 GJA1 TBC1D4 CDC42EP3 NUPR1 RASAL2 LMO2 CANX ZIC5 PDE2A LARGE2 KRT23 CAMK2B NOX1 HMGXB3 NRCAM ARHGEF40 TNFRSF11A TDO2 EVX1 GEMIN5 APCDD1 MANEAL APOBEC3G TCOF1 SBSPON TRIB2 KREMEN1 SPTSSB CCDC88B PALD1 NT5E FAM3D SOD3 POU2AF3 GLRA2 AMOT SLCO4C1 STARD4 PLA2G2A CD36 DUS4L-BCAP29 HSD3B1 SORBS2 SOX8 FYN SLC26A2 SLC39A8 MRAP2 CD200 RBMS1 TMEM255B BAMBI

Column: mmc15.xlsx-Sheet1-Unnamed_6
Genes (666): CAV2 NR4A2 LRRTM1 CEMIP DPYSL3 HLA-DRA ARRDC3 DDX60 REEP2 ACBD7 CDKN2B IFIT2 CDON AHNAK TRIB2 PLTP LEMD1 THRB PODXL CNFN PAPLN NR3C1 TCEAL3 HEY1 PLAUR IFIT3 KLF4 NYNRIN CD22 RORC ZFHX3 TNFRSF19 FOXN1 TTC39A PLPPR2 EIF3I PTAR1 ELFN2 OBP2B FOXN3 HEXA ASAP3 PADI1 SEMA6B COL18A1 MAB21L3 RCOR2 CDKN2A PEG10 AADAT CCR9 NOTUM BSPRY OGFRL1 ZNF496 FABP3 UTP20 MEIS2 SLC9A7 EIF1AY ZC4H2 PSCA CEACAM7 CES3 IQCC GCNT4 KCNJ2 SORCS1 CDRT4 IGFBP4 STXBP5L TIMP2 IL1RAPL1 UTY NUP210 FOXO1 RAB6B FAM124B TNFAIP2 ABO ETV1 NECTIN1 ZDBF2 EDAR LIMCH1 YPEL1 TMED7-TICAM2 ONECUT3 PAQR6 ALDH1L1 NR2F2 DENND2D TMEM39B EFNB2 NT5E RGL3 UPK3B SULT1C2 POGLUT3 ZFY CCDC146 CDYL2 CD70 MACROH2A2 SCRN1 HERC5 APOBEC3F PKIA PTP4A2 RNF125 ZNF655 CARD11 SOCS3 SATB1 PTGS2 BBX GPR15LG DUOX2 AOC2 RASA1 SMIM24 NNMT DDIT4L BEAN1 BCL3 KCTD14 STPG1 PIAS2 RDX MILR1 OXGR1 PARP8 IL15 MARCHF8 NCF4 KCTD12 FSCN1 COBL PHPT1 BLNK IGFL4 SGK1 SIX4 ENO2 MEX3A SPRED3 TLR4 TM4SF4 NDRG2 GPX8 SLC28A3 NFKBIZ CEACAM1 SLC27A1 FAM3B LAMC2 ARPC4-TTLL3 TFF1 GALNT1 GPR161 ACP3 SBK1 F3 UCP2 DCUN1D3 LMAN1 RASSF6 KCNV1 PLXNB3 SCD5 IGSF9 MUC1 DMBX1 PARD3B UPK1A LTB EFNA5 CLN8 SYNPR ZNF331 STRA6 KRT16 TBC1D3F FILIP1L TENT5A PMP22 CLIC4 ARC VAMP5 GRB10 MPZL2 PXYLP1 ZDHHC18 CYBRD1 SNX24 GLB1L2 GPRIN2 RAB15 NEK6 OXCT1 RNF43 ARL4D PCOLCE2 CCNJL KRT6C FCGR2A WNT7B COLGALT2 PRAME RBMS1 DHRS2 DUSP4 TENT5C APCDD1 IL10 GALNT14 PDK4 PTGDS ZBED6 ASRGL1 FAXDC2 ZBTB7C MOSMO WNT11 NKD2 FARP1 CA9 TSPAN2 DBN1 BARX2 DMTN ERBIN LYPD3 VSNL1 CUEDC1 AFAP1L2 NEURL3 ADIRF SMIM38 SMIM5 TBC1D3C IKZF2 TMEM200A TGIF1 TRIM58 JAML SGCE NPTXR WWC2 MROH6 RAC3 TBC1D3 SPEG ZNF711 WSB1 CYP1A2 CAPS CDKN2C IRS2 RNF207 PAK6 MARCKSL1 IFITM2 FIBCD1 MYEOV SCNN1B SPA17 ANKRD1 C11orf52 GALNT10 CEP170 TBC1D3H CORO1B PHLDA3 TRIM7 RIMKLA TPGS2 MYO5B PPFIA4 LIFR MAPRE2 KLC3 SP5 TFCP2L1 PHLDB2 THSD4 TRIM73 LHX1 RIMS3 PRAC1 FXYD3 MFAP2 HOMER2 HDAC9 C3 GATA2 ARTN CD109 MAPK8IP1 TPPP3 NECTIN4 DPYSL2 CHI3L1 PPP1R9A EHF HSD17B3 ELL2 SPRR1A FSTL5 FCHSD2 EPOR BCAT1 SESN3 GSAP KCNH2 ZBED2 DEPDC1 SLAIN1 KLK6 VLDLR KIAA0040 MUSTN1 MAP3K9 HIPK2 PDE4B OR10H1 RNF144A EGR3 ANKRD29 SIM2 SLC16A6 ZNF362 PDE5A HOXB4 CITED4 ATP10D CEACAM6 BHLHE41 ISG20 LIF PLD1 SH3GL2 SLC22A3 NFASC SYDE2 ATP10B SLC26A9 FRMD6 CXCL8 CELF2 CRAT IVNS1ABP LRP4 SLC6A14 HOXA4 CCDC9B UPK2 NOTCH3 TMPRSS4 ICA1 TTC9 GJC1 SGPP2 CD55 MT2A KRT6B WHRN HLA-DRB1 CALB1 FHL1 COL9A2 ST3GAL1 FRMPD3 CAPN8 TMCO4 ANK3 SERPINA5 MAP1B FYN PLAT SAV1 ZNF518B FAM169A CYP3A5 ENTREP2 FOXP1 SERPINA1 PRSS12 GRIK2 CES4A MT3 SMAP2 SLC6A20 PCDHGA10 FLRT3 PLCE1 HAS2 PDE4C SLC9A2 DENND3 HOXA7 KCNMB4 PBX1 PTPRO VTCN1 FBP1 MT1E TANC2 TMC1 ZNF226 OSR1 SEMA3A FNBP1 UPK3A GPX3 DSC2 SALL2 PKIB PGAP4 NMUR2 FREM2 CAPN12 SUSD4 OTUD3 FRMD4B TLCD4 LAMA2 CCDC28B DLEC1 CNTN1 MATCAP2 CLU CD99 PCM1 EMB MME NOX1 DHRS9 LIX1L KRT15 CCDC33 TMEM225B HAP1 SORBS1 KIFAP3 DGKH DIP2C MXRA7 ABHD8 MTCL1 NHSL3 SRRM1 GPSM2 ARGLU1 PRSS23 ETV5 APOBEC3C CA6 SFMBT1 TXNIP GNAI1 AGRN SOSTDC1 AGMO QSOX1 ZDHHC2 ARRDC4 PCP4 RNF168 ENTPD2 B3GNT7 MAP4K4 PROX1 ELAVL2 DRD2 FN1 PRSS33 DSC3 IDNK RBPMS HDAC1 MBOAT2 DEGS2 PHOSPHO1 PFN2 CYBB ADGRF1 DCBLD2 CTIF CHURC1-FNTB FGF19 REN GPR155 HOXB3 TCF4 FAM131B ANXA10 TRPS1 TRIM29 USP9Y NRP1 WIPF1 H2BC4 DUOXA2 MTSS1 EIF4E3 MPV17L PLXND1 PTPRN2 ENPP4 CLCN6 MAOB GPRC5D CCDC80 DDX3Y SPHK1 TH RNF39 TCEA3 NTSR1 CD74 PPP1R16B TGM2 MUC4 CHST3 PAX9 SLC38A4 KCTD15 EGR2 PPP2R3A TCEA2 PATJ AKAP12 LEF1 CTSE ENPP5 PER3 CSTA PTPRM TBC1D3B NTN4 ARSG ZBTB46 TMPRSS13 ST3GAL4 PDE3B CAMK1D BAHCC1 SRPX2 GGT6 PUM1 HNF1B PPP1R14C FOXC1 PIK3R1 VANGL2 WFDC2 TXLNA POPDC3 KLK10 CHST4 ADAM23 ZNF365 MLPH COL9A3 POLR3GL APOBEC3H TMEM65 NRCAM RORA CD200 TPM2 P3H2 ATP6V1B1 SLC38A11 RASGEF1B SELENBP1 KPNA6 BCL7A PSTPIP2 PRKAA2 SPTSSB B4GALT6 CTSO TSPAN1 PAM PTGES GUCY1B1 AMOT TLR5 GLRX UBE2L6 CTSB TNNC1 TNC MC1R FAM110C KDM5D ALDH1A3 ALDH5A1 DPP4 PANX2 BCAS1 CEACAM5 OSBPL10 SLCO2A1 KLF12 C3orf52 SHC2 PTPRU PROS1 AZIN2 MYRIP LRIG1 RIMKLB EREG NBEA CLDN1 ID3 PMEPA1 DDX60L MTSS2 KCNH8 SLC12A2 AMOTL1 BCAM FGFR2 ATRNL1 FRY SULF2 TSPOAP1 IER5L PTK7 SLC2A1 CTXN1 ALCAM SAMD9 BAIAP3 SP140L ADAM19 PARM1 DNHD1 TMSB4Y PDGFB VAX2 IGSF9B LGALS1 SEMA3B RABGAP1L MANEA MRAS ATP2B4 IL1R1 BCL2L15 GPC1 TBC1D3L PRDM1 COX6B2 ALDH3A1 ADAM22 CHKB RBP1 GLUL ZNF385A NTRK2 ADGRB2

Column: mmc15.xlsx-Sheet1-Unnamed_7
Genes (101): MKKS AKR1C2 FUT6 KLHDC8B ECHDC1 ANKS4B RSU1 SLC29A1 PALM2AKAP2 CRADD SOD2 NES PRICKLE1 TEX19 EGR3 PARVB TUSC1 AKR1C1 APTX GALNT5 MVK PKMYT1 FAXDC2 PLEKHA1 BEX4 STX1B CALB2 DERA FGFR1 IL33 PRKACB SLC2A3 NPSR1 ANTXR2 AGR2 AKAP19 ST6GAL1 MCM4 DNAJC12 RNF212 ALDH2 VDR CA12 CKMT1B CYP2B6 VAV3 NFX1 ALDH7A1 SOAT1 NOL6 PLA2G4F NSUN5 CCL24 MCOLN2 GINS2 MYADM TM4SF20 AHCYL2 DHRS9 ZBTB10 RAB27A SPN ARFRP1 ERP27 ACER2 COXFA4L2 CPPED1 CHP2 CCL26 SLC43A1 ALG1 CD40 MOGAT2 INPP5F ADI1 EIF4EBP3 GPR55 SLCO2B1 EIF6 TANGO6 ORAI3 TOX2 DLG4 HPDL AP5S1 SDSL THSD1 SH2B3 LYRM4 TACC1 TVP23C-CDRT4 RNASE1 ANKRD40CL CLDN2 LHFPL7 P3H3 TMEM63C SLC7A8 ADA SIK1 TPD52L1

Column: mmc15.xlsx-Sheet1-Unnamed_8
Genes (615): PADI1 TIMP3 MAP3K8 CLU ADSS1 SAMD9 LRRC15 CDC14A MCC KSR1 KRT1 HDAC7 SIX1 AQP11 ZNF681 NIPAL4 BUB1B-PAK6 CCDC69 WNT11 CYP4F3 SETD1B NABP1 ENDOD1 GJA1 PPP1R14B P2RY2 MUC21 ADAM22 PBX1 KCNK7 RFLNA APOL4 SLC6A4 CLDN16 KRT74 ZFP36L1 C1QTNF6 RDX MATN2 FZD1 EPHX2 FRMD6 RNF141 MR1 CSDC2 GPC1 AGAP2 TLCD5 ARTN CDKN2B SLC14A1 BLNK RASSF5 MAP4K4 PI3 DUSP2 PPP1R9A SNTA1 ITGA2 HOOK3 TMEM52B PPARD SLC37A2 TPRG1 TMEM169 VDAC3 ARHGAP4 ANXA8L1 TMEM158 GATA2 TTC9 C15orf62 DNAJB2 FAM169A DTX4 CCDC120 STX3 ACER2 MPRIP UPK2 AMIGO2 SGK1 SACK1A ACTR3C IL1RN SYNGR1 USP18 LY6E S100A11 PITPNM3 ARL6 ITGA1 ATP7A ATP1B3 FRMPD3 APEX2 F5 CFAP263 AHNAK LEF1 MS4A15 ANKRD65 TCEAL8 MGP DMC1 EREG TCIM CCDC9B CD82 ERAP2 SLC7A6 SYT7 EHD1 RNF39 GRHL1 FGR ADCY9 NAALADL2 FRMD3 CAVIN1 ZNF185 PLAAT4 GLTP MSX1 DUSP9 ALPK3 HSPB8 PGLYRP3 CNTN1 PRRX1 APCDD1 UNC5B ARHGAP23 NUDT4 ALDH4A1 ABCC5 ADAM23 RAET1G SPRR1A NCF2 FERMT3 CCN1 WNT7B SLC7A8 NECTIN1 GGT6 DUOX2 IL1R1 CARD14 GBP1 STING1 RAB31 TP53INP1 GDA SEMA7A SPTLC3 IFT80 KLRC2 CYP4F2 DNM3 STK10 NDRG2 CYP7B1 INAFM2 ALPP CASTOR1 TMEM86A TMT1B SGMS2 SLC2A10 S100A14 BIRC3 MME NECTIN4 COMMD9 NOTCH3 MPIG6B GNE TMEM106B SP140L LIMCH1 ZNF362 SAMD11 FABP3 CCND2 GRAMD1C ZNF134 HMGCS2 CRYBG2 SCN5A IGSF9B LYPD3 CCL28 ATP10D PARP9 VSIR CLIP4 IFI27 SALL4 COL5A3 AKAP5 S100A9 ZNF280A TMCC2 DOCK8 SPRR1B ZNF280D TNFRSF10C SPIRE1 FSTL1 SLC20A2 A2ML1 ACOT11 JAK2 CTSH SMAD7 SH3BP5 CARD16 DUOXA2 RXRA PAQR7 FOXN1 SPINK4 PTPRU VAV3 RAET1L XDH DSG1 S100A7 RAP2B DSC3 NOTUM TPST2 PLXNA1 SPEF2 SASH1 ARHGAP32 HOXD9 CAB39L PRF1 CCDC50 TNNT3 RTN4RL1 UNC13D SMIM10 TOM1L2 CAV1 MAGIX MSX2 FAM114A2 CPEB4 EPN3 TNFSF10 LBH TMPRSS11E VANGL2 PTPRO MALL CITED4 H2BC18 KRT17 TIPE3 GPRC5C TMT1A FRMD4B SERPINB9 CDC42SE1 UPK1A KLRC3 TACSTD2 PLAAT3 ZNF750 SSH3 TLCD1 MAP2 PSORS1C2 ZNF345 MPP7 TMEM37 RASL11A SLC36A1 MORN3 FCGR3A ERP27 NPSR1 FLVCR2 TMBIM1 PLCXD2 ARHGAP40 NR3C1 GPR78 ADAMTSL4 SAMD9L JPH2 ICAM2 TRIM58 PGLYRP4 COPZ2 KCNJ15 UPK3BL1 APOL2 PPFIBP1 SLC1A3 NRG1 OSR2 S100A4 PRSS35 KRT33B HIC2 IFITM2 CLTB NRXN2 FN1 HES2 RPL36A-HNRNPH2 MYRF GM2A BACE1 ANKRD42 HSD11B2 CRIP2 CCDC3 ID3 FADS1 ZNF493 GPR87 DRAM1 SPTSSB PDE4B GPAT4 TENM3 ACE2 SERPINB13 RBP2 ASB4 ANXA8 EMP1 SP6 ACAD8 MEIS1 ZBTB46 TLR3 PLEKHA4 BTC UPK3B ALDH3B2 RARG CRYZ POU2F3 SGK3 SLC48A1 MAP1B TRIM38 CNN3 CABP1 SCYL1 DISP2 LHX9 MADD NFASC SDSL NMU CREG2 AQP3 TMEM221 KNDC1 PSCA OSCP1 ST6GALNAC2 DAPP1 GBP2 NINJ2 NEDD9 KITLG ZNF219 ETV7 MDFI CIITA MTUS2 C6orf132 MINDY1 VTCN1 SYNGR2 TEAD2 STEAP3 WNT10A LYPD6B TBC1D3L KIF5C TMEM51 ETV3 RPS6KA6 STARD5 CAMK1D ZBTB25 PRR9 KRT4 CFAP300 KCNG1 PDE5A SPSB1 SIGLEC15 TMEM40 FOLR1 DSG3 ZNF100 TRANK1 ZNF738 ZNF697 TLCD2 ZNF429 BCL2L2-PABPN1 MKNK1 GNA15 PDZK1IP1 NPEPPS SH3GL2 LGR6 APOBEC3D TMEM253 PLCXD1 IFITM3 LRP4 DAPK1 IL18 IKZF2 HCAR2 ETS1 NELL2 RAPGEFL1 PRR5L LIPH ABO RHOV ACP2 EML1 IDNK CYP4F11 RASL12 CDCP1 SOCS2 PRAME GPX3 ZBTB7C SORBS2 C2CD3 PRKCH GOLGA7 TRIM29 TP53I3 CYP4F8 THSD7A ZC3H12C PDE4D FKBP10 CD55 SLC2A14 RPS6KA4 MTSS1 CFD TP63 BCL9L KDM2A CAPN1 MB21D2 LBHD1 GPR132 TMC8 MICOS10-NBL1 TNS4 SLC6A9 PARD6G GINS4 ZNF572 PLAU SEMA4A OLR1 PLEKHA2 PLEKHA7 GRHL3 HCAR3 CLIC5 SCHIP1 PLTP USH1G PTGES LRRC32 DTX3 PPP2R3A RBMXL1 CDKN1A PREX1 SLC16A6 GDPD2 TMC1 CKMT1A ACP3 HPGD ABAT PODXL ZNF365 CXCL5 BAIAP2 UBE2L6 ASTL ARHGEF4 MAPK10 ARHGAP1 NCF4 ATP2B4 ABCA1 HGSNAT MARK2 ADGRL2 MED19 S100A16 TANC2 LETM2 DAGLA FRMD8 TNFAIP2 MAP7D2 THRB DENND2B KCTD1 CACHD1 CFL2 ABCG2 KRT34 PIK3IP1 CD74 IGF2 FGF19 ABHD14A DEGS2 KAZN FERMT2 TMPRSS13 NIPAL2 EIF2AK4 UPK3BL2 SLC26A9 SLC7A4 STEAP4 DENND2C BICDL2 BTBD19 KRTAP1-3 BNIPL MEF2C CD83 CALHM2 SLC9A7 TSPAN10 ALS2CL PTPRJ APOBEC3F OAS3 RSKR CHP2 SUSD6 TSPOAP1 ASAP3 TGM3 PHLDB2 SEPTIN4 LYRM9 C10orf143 IDS TNS1 PTAFR PLEC SNX10 LUM SLC30A2 RHBDL2 SMIM19 PTGS2 ADGRF1 C3orf52 RASL10B ANTXR1 NTRK2 RHOBTB3 FMN1 TMEM154 SYN3 HOPX PPM1L FADS2 PPBP FOSL2 TTYH2 FRRS1 CYP4F22 SERPINA1 NUP160 KRT80 LPAR1 GABARAPL1 SLFN5 HEY1 FGFBP1 ENTREP2 KIF6 INPP5D AASS MEIS2 CHFR HLA-DRA IL10RA APOBEC3C CADPS2 FPR3 HEYL

Column: mmc15.xlsx-Sheet1-Unnamed_9
Genes (415): FLRT3 CEBPG ERN2 ZIC2 CRLS1 TTC39B AKAP7 ST8SIA6 REPS2 HHLA2 OTULINL CBLN1 SPIRE2 DYRK1B CALY TMEM168 AZGP1 PIP5K1B MGAT5 DHRS9 HTRA1 SERPINE2 CNTNAP2 RPH3AL SMIM20 TINAG LCN15 RAP1GAP2 ARHGAP26 IQGAP2 NR3C2 COL6A2 SLC43A1 GALM KIAA0319 CCL24 NEURL1B PRUNE2 SIDT1 POLI ANKRD10 HES7 B3GNT7 GALNT4 CDK10 PMEPA1 NOL3 LRRC19 ITPKA SULT1C2 PALD1 TERT EEPD1 LOC112694756 PSRC1 C8orf33 NFIX ANPEP KCNAB2 SHLD1 SFXN5 CENPN ACOT13 CDYL2 ARHGAP33 HAS3 ASNS GATA6 PHF11 ACHE LRRC31 IRF8 SEL1L3 VWA2 RHOBTB1 FSD1L NRIP3 GNB3 PTPRH SLC17A9 WNK4 SLC2A12 PLSCR4 FMC1-LUC7L2 MNX1 ACP5 FAXDC2 PSAP PTPRN2 UGT2B7 ARHGEF38 NEUROG2 POU6F2 AQP1 ENTPD5 PLEKHH1 JAG1 SLC6A8 PCK1 SYTL5 PXDN KCNH2 SHH DAPK2 RHPN2 RAMP2 SOX8 TP53I11 GMDS CEACAM5 CCL15 HLA-C LGALS9C SMIM38 CTSV MSMO1 KLK10 PROX1 TMEM144 TEN1 TLCD3B TESC PGAP1 SEMA6A FA2H CD68 ZKSCAN1 TLX1 CNTFR PRAP1 TFF1 LGALS9B CFAP65 KCNMB4 PKDCC ACSL5 HLA-B SMIM14 FSTL3 AIFM3 SPRED1 KLHL35 PYGB SEMA4G CFTR HES6 SFRP5 FZD5 CDK6 DEPTOR UCHL1 ACSS1 RAMP1 SOX1 FHL2 ARVCF EPHB4 LYPD8 SMTN RBCK1 SHROOM4 SMIM24 ORAI3 CKAP2L ITGA6 RASSF6 CXCL1 GALNT10 AMN FGFR2 FITM2 PIMREG ANKS4B ADGRF4 IGFL4 MET DUSP8 ENTPD2 COQ8A CALB2 HACL2 CYP2B6 GPCPD1 FOXA2 CREB3L3 KCNE3 SYT13 NECTIN3 VKORC1 TENT5A UNC5CL TNFRSF11A MYADM TMEM92 UVSSA SAMD5 SLC29A4 VGF PTK7 MCF2L EPDR1 CD59 CASP6 GAS2 NOS3 SOX4 LIPG P3H3 LCK TRABD2A ENTPD8 STK38L SNAI1 LMF1 TSPAN7 FBLIM1 SLC16A9 CXCL8 PHOSPHO2-KLHL23 MISP3 FMO5 NXPE1 PLLP PIGZ CERS6 CRACR2B SEPSECS TRAF5 SYCE2 DLL4 SUSD3 ADRB2 TM6SF2 SNAPC3 GCHFR SLC39A4 PHF1 MTCL1 PGF SFT2D3 AQP12A KLK11 PLEKHS1 MIA RUMY3 RASA3 SLCO1B3-SLCO1B7 PCGF5 KCNQ1 HNF1A ADORA2B GAS2L3 SOX12 AGR3 ANG RASSF10 CPT1A TMPRSS2 DUSP4 RHBDL1 TSPAN32 NINL C5orf52 PIK3AP1 ADGRE5 TRNP1 NR1I2 CLDN3 FHDC1 SOSTDC1 DUSP15 RNASE4 YBX2 ZBTB10 VEGFA CXCL3 IHH SEC16B ICAM5 TMEM74B CAP2 SLCO1B3 AKR1C3 CLDN15 LDLRAD3 NLGN2 WSCD1 RASD2 C9orf152 ATP2A3 C11orf21 NR5A2 ALDH3A1 PRDM13 BTN3A1 MGAT4B NEDD4 CEACAM6 DNM1 MAOA CLDN2 MSI2 GALNT5 ISM2 CHRNB1 RFLNB PIGL NRSN2 RUBCNL TPM1 CAMK2D TIPE1 FCGR2A PNCK ENPP1 RGS12 ANXA6 DISC1 ANO5 MAP1LC3B PLAC8 MVD AQP12B SH3BP2 TRIB3 TFF3 IL6R GUCA2A APP SEMA3A CHRM3 ADM ANTXR2 CSNK2A1 SFTA2 SIAE NT5E EGFL7 VPS37D MAD2L1 REG4 NEK3 YPEL1 TRIM2 TFCP2L1 UBE2C CYP2S1 BRSK2 SLC5A1 CEMIP ALDH18A1 NR2F1 ITM2C ZG16 BTG1 COXFA4L3 MACC1 MYLK QPRT CLMN ATP2C2 BTN1A1 TSPAN5 MTMR11 FIBCD1 SRXN1 NEBL MAP1LC3A SEZ6L2 RIPPLY3 SLC1A1 GADD45G RCN3 MEGF6 GCNT1 ECM1 MARCKSL1 FGFR4 TUBAL3 HYI PLEKHB1 CA12 COL6A1 TIMP4 TMEM229B DHRS2 AHRR SNTB1 C3orf70 KLK1 ENTPD6 EIF4EBP3 STX2 HSDL1 GPX2 SMIM31 HBA1 CDH17 RBP4 CRYL1 IL1R2 NFE2 TLE4 AGR2 CHDH SLC1A4 TSC22D1 BIN1 AMACR APOA4 PDE3A TMEM238L KLF7 C2orf72 C6orf15

Column: mmc15.xlsx-Sheet1-Unnamed_10
Genes (163): TMEM176A SKA1 MPP1 TBC1D7-LOC100130357 PKIG GPX3 DMBT1 ME2 CFAP119 KTI12 UGT1A6 MRPL16 CALCA IGFLR1 NAT14 NEDD9 UNC13D GGT6 TGM3 AKR1C2 SMAD7 ZBED3 CFL2 ATP5F1A RPP40 CA12 KDM5D ADISSP DDX3Y BAHCC1 DRD2 ITGA9 DMKN DTX3 IL33 MYO5A TCF4 MUC1 RAB15 ITPA RASL10B DHRS2 ADGRE2 TRIM16 PCSK6 DPYSL3 SLC16A13 CHRNA5 TSACC HLA-DRB5 ZFYVE9 SLC7A8 TMPRSS13 SLC2A14 HMGB3 SFXN2 ATF5 CLSTN2 MAP1B FXYD2 GAMT UHRF1 RTKN2 PAK6 JAG1 NUP88 UTY UBE2E2 CLSPN TGFB3 STIL SNRPD1 VGLL1 HIKESHI SLC1A4 TAF4B ITPK1 DSC2 FUT3 SLC7A7 COL7A1 PIF1 ARHGAP11A GALC RGL3 PIGR SFRP5 CTSH GDNF ADAMTS15 BSCL2 RAD51B SAMD5 RASL11A FABP3 HES7 TSPAN1 TAS1R3 MGST1 PCSK9 EIF1AY TTC4 KNL1 MED11 FUT4 TMSB4Y RGMB OSR2 ZNF488 P2RX5 SLC29A1 COA8 PRR9 ARRB1 PI3 LRP8 PLAU RAD51 GZMB LRP4 KIRREL1 UPK2 POLR3G ACP3 ENDOD1 ZIC2 LRRC34 ZFY CHAC1 VTCN1 NPSR1 PITX1 TMEM47 PCK2 STK33 NCAPH ZFP36L1 FLNA REG3A SLC43A1 IMPACT TMEM176B TNFRSF19 ACAA2 FN1 FKRP MOCOS ZBTB7C CCNB2 KRT40 TYRO3 PHLDB1 IPO4 ADORA2A BLM THTPA SLC52A3 ZNF300 GREB1L NDC1 NARF REG1B RHOD

Column: mmc15.xlsx-Sheet1-Unnamed_11
Genes (162): HBA1 NES FAM114A1 TSPAN7 PLAAT4 LEMD1 IQGAP2 GPD1 VWA5A LRRC36 ZSCAN18 NT5E SLC17A9 CNTLN ROR2 TFF3 FAS KCND1 VSTM2L FMO5 NFIC CCL24 ANO5 PNPLA3 FAXDC2 TLR2 RBM11 TBXAS1 RNF212 PCDHB13 ST3GAL1 PAQR6 RFLNA MAOB BACE2 PTPRN2 NCALD MEP1A CELF2 RASAL1 SLC6A3 CGNL1 CHMP5 TMEM178B LIN7A NCMAP MC1R IL2RG CADPS2 SYCE1L UNC5CL CASP4 SLC13A2 FAM219A GJB1 HOXC11 UCHL1 NMRK1 IQSEC2 APCDD1 FMOD HOXA9 CTSF SLC9A3 HOXA3 ZNF844 PHOSPHO2-KLHL23 NAT16 RRAS ADAMTS9 SRMS TNFSF10 HSPE1-MOB4 SULT1B1 RNF157 L3MBTL4 CD72 NOL3 FOXJ1 STOM ABCG1 CTSO HOXA11 SERPINE2 NRIP3 SLC5A1 PDZK1IP1 FRY PDLIM4 C2orf72 IGFBP2 ASAP3 MUC5B ARPC4-TTLL3 SMIM31 PIGZ ATP2C2 SCML4 LYZ TFF1 UGT2B7 N4BP2L1 ZNF320 NETO2 NUDT11 SYTL5 PCDHB14 MAOA F7 PCDHGA10 KCNJ9 EVX1 PCK1 DBNDD1 PKLR UQCRHL LOC112694756 ARL14 NFASC PRODH CLDN16 TCEA3 H2BC21 PLA2G4C LRRC19 C3orf70 RIMKLB RORC KLHL9 KLK10 C1orf162 TPM2 GALNT4 SLC40A1 ANXA6 DUSP18 CAPN6 ABCB1 PCDHB2 BEX4 AQP7 SPIRE2 MUSTN1 RHBDL1 FAM169A CIART NEUROG2 RGS11 CYP3A5 SHROOM4 AHRR CD74 DGUOK KCNH8 CYP4F2 DPP10 ZNF415 PTPRH PAH PDK4 OLFM2 SCD5

Column: mmc17.xlsx-Sheet1-Unnamed_1
Genes (20): ADRA2C CALCB C5 ALOX12B ABCB11 BTG2 ATP4A BARD1 ARPP21 BRDT AMBN CACNA1F ARHGDIG AKR1B10 ABCG4 CACNG1 ACTC1 BMPR1B ASB7 ATP6V1B1

Column: mmc17.xlsx-Sheet1-Unnamed_2
Genes (20): CDH16 CD207 CCNA1 CCR8 CAPN9 CCDC106 CNTFR CAMK1D CHRNG CELSR2 CKM CDKAL1 CLDN16 CLDN8 CALML5 CHST2 CLSTN3 CLPS CD40LG CD80

Column: mmc17.xlsx-Sheet1-Unnamed_3
Genes (20): COPZ2 DTNB EDAR CPEB3 EGF COL2A1 EFHD1 CPA2 CPB1 EPHA5 CYP11B2 EDN2 DCC ENTPD7 CYP39A1 COQ8A DLK2 EDN1 FGF22 FGF16

Column: mmc17.xlsx-Sheet1-Unnamed_4
Genes (20): IFNG IDUA HSD11B2 GPR19 FGFR3 GAMT GPR3 IFI44L GP1BA HTR1B GRID2 GDNF GPRC5C GP2 HTR1D IGFBP2 GTF3C5 FSHB FGGY HNF1A

Column: mmc17.xlsx-Sheet1-Unnamed_5
Genes (20): KRT13 KRT5 KLK8 KCNMB1 KCNE2 KLHDC8A IRS4 KCND1 IL12B KCNN1 KCNQ2 IL5 KRT1 INSL5 KMT2D ITGB1BP2 KLK7 ITIH3 KRT4 KRT15

Column: mmc17.xlsx-Sheet1-Unnamed_6
Genes (20): NOS1 MX1 MACROH2A2 LFNG MAST3 NPHS1 MYO15A NR4A2 MTHFR NR6A1 MEFV MAGIX LYPD3 NPY4R MYH7 NGB MSH5 LGALS7 MYOT MFSD6

Column: mmc17.xlsx-Sheet1-Unnamed_7
Genes (20): PDK2 PAX3 PKP1 PTGFR PNMT PTPRJ P2RY4 PDE6B OXT NTF3 P2RX6 PLAG1 NRIP2 PAX4 PDCD1 PRODH PRKN PROP1 NUDT11 PCDHB1

Column: mmc17.xlsx-Sheet1-Unnamed_8
Genes (20): RYR1 SLC12A3 SHOX2 SLC29A3 SLC25A23 SLC16A7 SCN10A SLC38A3 SERPINB2 SERPINA10 RIBC2 SCGB1A1 SGK1 SELENOP SKIL SLC30A3 RYR2 RGS11 RSAD2 SIDT1

Column: mmc17.xlsx-Sheet1-Unnamed_9
Genes (20): TENM2 SNCB TENT5C SPTBN2 SLC6A14 TAS2R4 TEX15 SNN STAG3 SLC6A3 SYNPO SPHK2 TCL1A SOX10 SPRR3 TCF7L1 SMPX TFAP2B SLC5A5 SSTR4

Column: mmc17.xlsx-Sheet1-Unnamed_10
Genes (20): VPREB1 YBX2 TGFB2 TGM1 THRB TLX1 TNNI3 YPEL1 WNT16 ZC2HC1C ZBTB16 THNSL2 ZNF112 TSHB TFF2 TFCP2L1 VPS50 TG UPK3B UGT2B17
